Paper: PMC9803668
Source: Rummagene, which extracts columns of genes from supplementary tables. Genes are given as human symbols even where the study used another organism, and not in the table's order.

Column: 41598_2022_Article_27245.nxml--Symbols
Caption: Based on the threshold of absolute fold change > **1**  Differentially expressed proteins in urine of adult (group A) compared to neonatal (group N) donkeys (A vs N) mentioned in this manuscriptUMODCILP2AMBPCDH15IL6RGSNPIGRGLB1HEXBLRRC15CSF1RPLG
Genes (12): PIGR CDH15 CILP2 GLB1 IL6R UMOD HEXB LRRC15 GSN CSF1R PLG AMBP
